Source: Rummagene, which extracts columns of genes from supplementary tables. Genes are given as human symbols even where the study used another organism, and not in the table's order.

Genes (107): ABCB10 ABCB7 ABCB8 AIFM2 AIFM3 ALDH2 ATP5F1A ATP5F1B ATP5MC2 ATP5MC3 ATP5MF ATP5MG ATPAF1 ATPAF2 BNIP3 CARS2 CASP9 CKMT1A CKMT1B CKMT2 CLPB COA8 DARS2 DHRS7 DLD DTYMK EARS2 FARS2 FASTKD4 FMC1 GFM1 GPAM GPAT2 GTPBP3 IARS2 IDH2 IMMP1L IMMP2L KANK1 LARS2 LETM1 LONP1 MCU MCUB MCUR1 MECR METAP1D MICOS10 MICU1 MICU2 MICU3 MIEF1 MIPEP MRPL1 MRPL11 MRPL19 MRPL23 MRPL3 MRPL33 MRPL37 MRPL39 MRPL43 MRPL48 MRPS22 MRPS27 MRPS28 MRPS5 MRPS6 MRPS9 MRRF MTARC2 MTCH1 MTERF1 MTERF4 MTFR1 MTG1 MTG2 MTIF3 MTO1 MTPAP MTRF1 NARS2 NDUFA10 NT5M OPA1 OPA3 PGAM5 PMPCA POLRMT PRKN RARS2 SARS2 SDHA SLC8A3 SLC8B1 TAMM41 TCAIM TFB1M TIMM44 TIMM50 TK2 TOMM20 TOMM34 TOMM70 TOP1MT UQCRFS1 WARS2
Column: AJT-21-2056-s001.docx-1-Gene_ID
Caption: of useful reads obtained from all samples ranged between 11 and 29 million (Table **S1**)  TablesS1‐S2  Click here for additional data file

Genes (106): ABCB10 ABCB7 ABCB8 AIFM2 AIFM3 ALDH2 ATP5F1A ATP5F1B ATP5MC2 ATP5MC3 ATP5MF ATP5MG ATPAF1 ATPAF2 BNIP3 CARS2 CASP9 CKMT1A CKMT2 CLPB COA8 DARS2 DHRS7 DLD DTYMK EARS2 FARS2 FASTKD4 FMC1 GFM1 GPAM GPAT2 GTPBP3 IARS2 IDH2 IMMP1L IMMP2L KANK1 LARS2 LETM1 LONP1 MCU MCUB MCUR1 MECR METAP1D MICOS10 MICU1 MICU2 MICU3 MIEF1 MIPEP MRPL1 MRPL11 MRPL19 MRPL23 MRPL3 MRPL33 MRPL37 MRPL39 MRPL43 MRPL48 MRPS22 MRPS27 MRPS28 MRPS5 MRPS6 MRPS9 MRRF MTARC2 MTCH1 MTERF1 MTERF4 MTFR1 MTG1 MTG2 MTIF3 MTO1 MTPAP MTRF1 NARS2 NDUFA10 NT5M OPA1 OPA3 PGAM5 PMPCA POLRMT PRKN RARS2 SARS2 SDHA SLC8A3 SLC8B1 TAMM41 TCAIM TFB1M TIMM44 TIMM50 TK2 TOMM20 TOMM34 TOMM70 TOP1MT UQCRFS1 WARS2
Column: AJT-21-2056-s001.docx-1-Gene_name
Caption: of useful reads obtained from all samples ranged between 11 and 29 million (Table **S1**)  TablesS1‐S2  Click here for additional data file

Paper: PMC8246899
